Paper: PMC7463306
Gene lists read by software from the paper's tables and supplementary files (Rummagene). Names were converted to human gene symbols, whatever the organism studied; row order is not kept.

Column: MOL2-14-2124-s003.xlsx-HPV_main-Disrupted_human_genes2
Caption: survival time was zero. We extracted the information regarding HPV infection status from Table **S2**  Table S2. HPV infection status of 178 cervical cancer patients from TCGA  Click here for additional data file
Genes (18): ASAP3 BCL2L1 CTAG1B CTNNA3 EIF3L EPHA3 FAM220A KLK5 LYZL2 MCCC1 PARD3 RAD51B RIC1 RNF166 RPA3 TAFA5 TAOK3 TBC1D22A
